Paper: PMC12016338
Gene lists read by software from the paper's tables and supplementary files (Rummagene). Names were converted to human gene symbols, whatever the organism studied; row order is not kept.

Column: 12943_2025_2311_MOESM1_ESM.xlsx-Supplementary_Table_S1-Unnamed_6
Genes (1438): AJM1, MARCHF8, DDIT3, SET, KIF20A, RGL1, TBC1D10A, PTPRN2, KIF23, PBLD, MCM10, GRK6, EMC9, TP73, EMP1, ITPKC, RDM1, HCLS1, DNAH10, SLC4A7, RIMBP2, GPRIN1, SHCBP1, ZCCHC3, SUPT16H, CRIP2, IRF2BPL, CENPA, KRT10, VEGFA, AMACR, HSPA8, KCNK6, NAMPT, DPF3, CEP63, POC1A, CCN3, LDB1, BIN2, NEUROG3, TSPYL1, ADCY10, CAMK2D, MIA, CEL, SMPD3, HES6, HAVCR2, EZH2, SNU13, S100A10, FOS, BRF2, ALDH8A1, CHD6, ZCCHC24, NDC80, TRIB1, CREBRF, NRGN, QPCT, ORAI2, RRM1, HPN, UCP2, VPS13C, TRPV6, NIBAN3, MOB1B, OVGP1, L3MBTL3, CASTOR2, ARHGAP15, ZNF574, RNF32, RUNDC3A, ZNF774, PIM1, MTHFD2L, BCL7A, MAPKAPK2, KIF4A, PDZD7, MCM4, CCDC14, AVIL, FAM131B, CIROZ, IFITM10, SHANK1, NUSAP1, MT-CYB, RNFT2, SBSN, SLC6A6, CTXN1, THSD4, FMC1, CTTNBP2NL, CYP2W1, POFUT4, RFX6, PINK1, GPN3, RAD51, ATXN7L3B, HSP90AA1, CYGB, PLXND1, NCAPH, ADGRB2, BAHCC1, CHAF1A, CHD7, COL8A1, ZNF296, CNTRL, SOCS1, SCNN1A, IQCN, C2CD4C, PHLDA2, DBF4, TAMALIN, FOXQ1, MEX3A, MDM2, CHTF18, P2RX1, ANKRD37, HSP90AB1, STYXL1, HMGB2, PPM1H, EGLN3, GP1BB, PKM, CCNB2, JPT1, CIP2A, FANCA, MT-ND2, SAPCD2, CHEK1, MPC2, CADM4, ATAD5, LRRC37A3, CRACD, LRRC24, SF3B5, CEP72, TRPM5, NR4A1, XRCC3, PEX11B, TMSB4X, CREB5, FMNL1, C21orf58, JAKMIP2, IFI6, TEAD1, PGBD1, BTG2, MT-ND5, QKI, MAFB, RAB26, DMBX1, ENAH, CENPK, OTULINL, AVPI1, PEA15, SEC24B, GPC2, ERRFI1, EEF1G, C17orf75, CENPM, TONSL, CCDC85B, MAGT1, CENPO, HROB, VWA2, IL20RB, GIPR, TICRR, JUNB, TTF2, MYT1, MELK, ZFAND2A, FER1L6, LGALS9, MYOF, RFC2, TSPYL4, SUV39H2, HELLS, SHC2, MAP7D1, CA9, FZR1, HES1, ASF1B, ITPKA, POLR2C, ADRM1, MGAT1, HYLS1, TTLL7, CACNA1D, EPSTI1, GAS2L3, MMP28, JUN, SEPTIN5, DSCC1, KIF12, SPDEF, FGD6, UBE2C, MYBL2, TP53INP2, KIF2C, ZNF223, GINS1, EAF2, FAM227A, DLG4, CDK5RAP2, FABP12, ZBTB7C, ETV1, PLCL2, PPP1R15B, WDR62, TP53INP1, SPATA7, HOXA10, PFN2, TMEM238L, SLCO3A1, RFC4, RASEF, MGAT4A, PTPRR, NUFIP2, TLNRD1, WEE1, GLS2, DDX39A, KIF11, CKAP2, BRIP1, MORC3, COX6B2, PPM1L, MPHOSPH9, CPAP, PTCH1, SEMA6C, ECT2, PNCK, GATM, KLHL25, RAD21, TPRG1, EMC7, RBM15, ENTPD8, AHRR, ING1, BMF, DNMT3A, PILRA, DDX20, STS, NANOS3, TRIP13, VANGL2, PCDHB12, HEXB, SLC45A3, NKPD1, TTLL6, MYLK2, ORC1, KBTBD2, TIMELESS, CEP152, CENPU, TNFAIP3, CDCA7, CCDC40, ZNF177, MATN2, ELF3, KMT5A, CENPI, UGCG, CCDC30, CIT, LOXL3, CACNA1H, GPSM2, GADD45G, POLQ, ANP32E, KLKB1, PIK3IP1, SLBP, EME1, SAXO5, PPP1R10, PRUNE2, NCAPH2, TICAM2, ITGA7, CELF6, H1-10, ORC6, ABCA1, SPAG1, DPEP1, CCNB1, NAAA, CENPH, MAP2K6, G2E3, KCNH6, PFKFB4, ARF5, PPM1D, IGFBP4, CCN2, PLS3, NR1D1, DTX3, CCNYL1, HSPA5, DMAC1, SRSF8, TIMP2, PARP2, CCDC194, KLHL21, SEMA4A, UBC, LIMD2, DNA2, ZNF697, UBALD2, PSD, TK1, MAB21L4, CTSE, EMP3, PRR36, STRIP2, RAD54B, CFL1, FBXL4, F10, MAPK8IP1, BBC3, CEP128, NTN4, IFRD1, CA8, KIF22, KIAA1614, KNTC1, C9orf40, KLHL24, PCNA, CRACR2A, CEBPB, SAP30, H1-0, OIT3, CDCA3, FEM1C, BIRC5, ARHGAP33, BICDL1, MACROH2A2, EVL, MED25, CEBPA, RAB1A, YPEL1, PKMYT1, PHLDA1, STIMATE, SPARC, CEP55, PLA2R1, ZNF766, NEMP1, STRAP, PAPOLG, INHBA, BHLHE41, CTPS1, RFC5, GPR173, NIPSNAP1, PLOD2, NMU, BORA, ACTB, DHFR, TRMT9B, ODC1, GADD45B, IQCC, TBCEL, HSPB1, FAM3D, CFAP92, MUC4, FCGBP, TYMS, CRKL, CSRNP2, RECQL4, TIMP1, CNN2, INSM1, CGNL1, ATG10, DBF4B, CADPS, HILPDA, SCG5, IRF2BP1, CCNF, TRNP1, ZNF30, SKP2, LIN9, BARD1, PPARGC1A, SFN, DRC8, NEURL1B, MXI1, DDR2, GKAP1, WRN, FARP1, WNK4, NONO, ODF2, CEBPD, PDK1, HAUS8, PRR11, PPTC7, HCFC2, EWSR1, ITGB3BP, NUP35, ANKRD62, MTHFD1, AMPD3, TOMM20, PPARD, SCLT1, ACTG1, SMIM5, ITGA10, RAB37, PRKCG, LMNB1, AARS1, TNFRSF13C, IQGAP3, MET, RNF145, CLSPN, RAB4B, SBK1, LAMP1, CASTOR1, EMD, TAGLN, NUF2, ZNF140, ARLN, RDH11, PLVAP, CCDC92, NDRG1, CEP70, SDCBP2, UPK3B, EIF4A3, OARD1, POLE2, PFDN2, ID3, ZFAND4, RNMT, AHNAK2, SUSD2, NUP210, TSPAN12, ADH1C, SUV39H1, PNRC1, UNC13A, BAZ2B, APOL4, CELF3, ZNF436, PASK, ERO1A, CDKN2AIP, CDKN1A, E2F2, MT2A, SKA3, CEP170, C3orf38, AGPAT1, MYO19, NCAPD2, SYNJ1, TNNT2, MT-ND4, SNED1, PURB, SYF2, CCDC146, HOXC6, ADAP2, AMIGO2, SEZ6L2, TACC3, KSR1, ANKDD1B, MIS18BP1, INCENP, DNAJB6, PARP8, TOX, TEX9, CCDC18, IGFBP2, COIL, MUC3A, ZNF695, SIAH1, JUND, CKS2, TMPO, FKRP, KIF21B, POC5, TPRG1L, MTFR2, ARL15, ZNF738, GRK3, KIFC1, NHERF4, SMC2, REELD1, XRCC2, TRIM46, VCL, KLHL2, SLF1, GLCCI1, LAG3, TFF3, PHC1, ZBTB5, MT-ND6, ID1, SLC16A2, COPS3, ATF4, BNIP5, SNRPB, C19orf38, MCM5, TIMM10, ZSCAN2, IGFBP3, E2F1, JKAMP, SCN1B, HSPBAP1, PLPP3, RIOK3, ANTXR1, C4BPB, PPP1R15A, ARRDC3, ABCE1, HK2, SLC25A19, LRRC45, BMP2, FAM241B, CHEK2, CHST11, SMC4, RAD18, PRIM1, RBM15B, TSPAN2, BNIP3L, SCAND1, HSPH1, DNAAF3, FAM234B, CHMP1B, NDUFA2, RAD51AP1, ICA1L, MXD1, FOXC1, PRORP, PLK4, APLP1, REG4, ANXA13, FBLL1, SEC24A, PDZRN3, NEURL1, PLCG2, ASPM, WASL, NPW, PPP1R14D, SCN8A, BTBD17, GRIK2, DUOXA1, SPC25, B2M, TMBIM6, FZD3, CDC45, TMEM131L, COL11A2, LMO2, PRRC1, RASSF10, VSIG2, ATP6V1E1, PNP, BUD31, PROX1, PIDD1, ZGRF1, CCDC188, CCDC88B, DEDD2, DNTTIP2, HAUS5, COL6A2, PYGM, BAG1, SMAD9, BAMBI, PTTG1, MYL6B, ESPL1, CEP78, SLC2A9, BUB1, MAP3K12, PPP1R3B, ITPR2, TMEM145, ASIC4, E2F7, GDF11, KNL1, POLR2L, PLEKHF2, DDIT4, UBB, CLEC4A, GALNT8, DUOX2, CENPP, CCNJL, ZNRD2, PADI2, SUN2, KAZN, LFNG, HBP1, MXD3, PHLDB2, NEIL3, GPATCH3, CD55, TBC1D31, JMJD6, RUNX2, RND3, MAD2L2, SRF, SHF, FGFR2, KCNH8, BRD8, GARIN1B, MMS22L, APEX1, ELAPOR1, YY1, LCP1, LBR, FBXO10, ADAMTSL2, CEP126, C12orf57, ZNF362, WFDC2, CDK1, C6orf120, BRCA1, TMEM91, MID1IP1, ELL2, KCTD9, EXOSC8, SUSD6, IGDCC4, DDB2, SERTAD1, POU2F2, SEC16B, RIBC2, TPX2, HSD11B2, VRK1, GLS, NXPE1, NCOA7, LRRC43, CDCA2, POLD1, CYP27A1, CDKN3, CFAP251, COL1A1, CASP6, CALR, PPFIA4, PHF21A, BRME1, TMEM198, YJEFN3, MUC12, SYTL2, UGT8, ARNT2, CHAF1B, DNMT1, HEPACAM2, WIPI1, STARD9, ARHGEF39, DUSP2, KIF14, GDAP1, LOXL1, MAML3, SORBS1, PHTF1, CENPF, RND1, SGO1, TMEM201, KLF10, GGT5, GINS4, ZFP36, PLK2, TRAIP, MT-ND3, CDC25C, CKAP2L, PAG1, IER3, TCP1, CDCA5, MAPK11, GEN1, MALT1, PBXIP1, DST, EBF1, ACVR2B, CCDC186, SASS6, ATOH1, ONECUT2, DIAPH3, ENO2, UHRF2, ATP5F1B, IRS2, LRRC26, YOD1, MCOLN3, RAP1GAP, WNT2B, NEB, DDX6, CYP20A1, SLC20A1, PCLAF, IGSF9, FAM222A, LRP8, HOXA11, LSM6, PHF19, FAM174B, RRS1, LRRC42, CHMP2B, MT-CO2, KRT80, LRP11, TACSTD2, MTF2, COL5A2, NCK2, CXCL14, TARS1, TROAP, TMEM185B, LSMEM2, STIL, COL7A1, KREMEN2, CATSPER3, CITED4, ANXA1, H2AX, TSC22D2, BUB1B, RAB3B, DYNC2I2, SPON2, SCARF1, CCDC136, BCL10, CENPW, RHEB, ATP8B3, ITGA9, MYB, TUBB4B, ZNF286A, BRSK1, HIF3A, PI3, SERP1, MBOAT2, LMO7, S100A6, NFU1, MTSS1, MAOA, GPRC5A, SEC11C, CDKN1C, DSN1, PMVK, LPXN, GCGR, PRC1, NCAPG, CLK1, ZKSCAN7, TCF4, PIK3C3, TENT5A, SHISA5, AHSA1, GP6, SAMD14, OIP5, FAAH2, P4HA1, FRAT2, TAF7, CENPE, FANCD2, IGFBP7, NR2F2, RBPJ, UHRF1, ATP13A4, POLD3, KLF4, SAP18, WBP11, ZBTB11, ZWILCH, FBN1, FOXO6, NAV1, PGRMC1, AASS, PAX4, GMDS, DDAH2, SLC29A4, CDHR2, EIF1B, FTL, MYO1A, CXCL2, MGME1, MPZL3, CITED2, SMNDC1, USP9X, C11orf71, CCNE1, CKB, SPAG5, POLA1, COL16A1, RGS7, CDKN2B, FNBP1L, CARMIL2, CCN1, DLL1, ZUP1, SLC6A16, BUB3, TBC1D32, RRM2, NEK2, H1-2, FYN, SMTN, TP53BP1, PLA2G12A, CCDC77, CDCA4, NRARP, MOSMO, APOE, CLDN4, CFAP70, FAM171A2, RBL1, SLC4A4, HEXIM1, UBE2L6, MCM2, DBN1, KALRN, FSD1L, NEU1, FOXA2, TBPL1, MC1R, DLL4, SPRED3, ALOX5, RAB15, NRP2, REM2, PMAIP1, ARHGAP35, SNIP1, MT-CO3, RTKN2, PIF1, SEMA4G, ATAD2, SLC39A10, ZFTA, TRAPPC6A, KRT17, ZNF367, MRFAP1L1, TIPE1, CNKSR3, MND1, SMIM24, KIF19, TEAD2, CAV2, GRK5, SOX4, FBF1, SEPTIN3, CDK2AP2, DEPDC1B, NECTIN1, LRRC8A, POLE3, NDE1, RFC3, KIAA0586, USP13, RNF150, GRIN2C, BTG1, CDHR3, NDC1, PRXL2A, RFX3, RBM22, MCM6, SQSTM1, MOBP, HSPA1B, INSIG2, CALD1, SPC24, SLC38A11, ZNF714, ADAM8, MKI67, GPKOW, AIFM3, ARHGEF38, PNMA1, KIF18A, GOLGA7B, DAXX, PDE7A, MT-ND1, MICAL1, NCAPG2, GADD45A, HMGB3, CGAS, PDX1, SGO2, RGS3, TEDC1, EPHA4, TMEM240, POLA2, LAT2, CDC6, DUSP4, MROH7, FSTL1, AK1, ACOX2, NREP, PHGR1, TIMD4, EPRS1, CEP135, DDX21, N4BP2L1, PERP, PPME1, ADSS1, LIG1, DPY19L1, CEBPZ, RNF14, CNNM2, LMNB2, TMEM25, HMGCS1, CDT1, FRMD1, IER5, NUCLEOLIN, ADM, KDM3A, CCDC150, PDE4C, GTSE1, IL17REL, MSH4, PLCB1, PTBP2, CATSPERB, SETBP1, SLC9A6, DUSP1, ZNFX1, POLE, MSX1, PIMREG, NDRG4, TEDC2, CEACAM6, WSB1, GDF15, TOPBP1, PHGDH, CCDC13, SSTR5, SLC12A6, BHLHE40, NR4A2, ACTR8, CDC25A, C2CD4A, MOB4, BRIX1, UNG, ANLN, KNSTRN, SLC3A2, DPY19L3, SDK2, TMSB10, MAPK8IP2, CAPS, ZNF639, CKAP5, SLU7, LENG9, NUMBL, MT-ATP6, NXPE2, HSPE1, CD63, PSMD7, UBE2T, SLC22A15, CRABP2, PAQR4, EXO1, TBCC, AURKB, GSTA4, IL17RB, RHBDL1, ST18, NEU4, PLEKHO1, SCARF2, RTN2, USP38, CDC20, VPS13A, RAPSN, TERF2IP, SIDT1, SELENBP1, MTHFS, CAPRIN2, FOXD1, CTNNAL1, KIF15, RWDD1, ZFP90, NCBP2AS2, CAMLG, AURKA, MCM3, MEIS3, IGFBP5, FAM110A, WNT4, SLC6A8, MS4A8, FAS, HPCAL1, CDCA8, SCUBE3, FBXO5, GPR162, NECTIN3, KISS1R, PERCC1, CKS1B, S100A11, C2CD4B, CFAP69, KIF20B, E2F8, RAD54L, CENPN, ABCA12, THOC7, MAFF, NPAS1, RMDN2, SYT5, TMEM61, ST6GALNAC1, HECTD2, IRF1, H1-4, FOXM1, DDT, ZEB2, CBFA2T2, LTBP2, TCTN1, PLA2G4F, LGALS1, CAPN9, ZWINT, TMOD2, TNXB, DTL, PTTG1IP, KCNH2, ZNF394, IL13RA1, TOP2A, PCBP4, PAM, C2, RELA, GARIN1A, FGF17, PRRX1, RGMB, TAC3, NYAP1, EXOC8, KLF5, RNF5, KIF3C, SAP30L, MAP1LC3A, CEBPG, ARHGAP4, MCL1, COX8A, MTCL2, DNMT3B, REEP4, WDR76, RIF1, COL3A1, TENT5C, PSMC3IP, DLGAP5, TOB1, ADAMTS6, PHYHIP, BSG, SPEG, CDC7, BCL2L12, L3MBTL1, SLC2A10, MFNG, STARD4, MAFG, PTP4A3, IER5L, CABLES2, SLC44A1, ZNF821, RNF183, CRYM, FMR1, VPS41, TCF19, CYBB, KNDC1, SESN3, SLC2A1, NUDT17, LASP1NB, HSDL1, PLCG1, SOCS3, ATF3, REXO5, ZNF480, MMP14, ADAM32, NBEA, HJURP, WDR83OS, ZNF830, WDR90, RGS6, OAZ1, DNAJB1, DACH1, ID2, PRDM2, SLC45A2, STXBP4, BAG3, FUT4, TTK, COMMD5, ARL4C, EXPH5, IRF6, WDR45B, MAST1, ATRIP, ATP1A3, SELENOK, HINT3, CCNA2, HOXA9, PTPN22, VIRMA, MASTL, BAIAP3, VDAC2, COL4A1, CHMP2A, KPTN, STAG3, SYCP2, ARHGAP11A, NCAPD3, PLK1, INSIG1, MAN1A1, TECPR1, NID1, KIAA2013, FIRRM, ZNF622, HOXB9, WNT11, EGR1, DNAJB4, SPINK1, ISG15, SYT13, GRB10, WDHD1, KPNA2, TRA2B, EMC2, LRRC74B, FANCI, MEX3B, MT-ND4L, COL18A1, OSER1, VWA5B2, CD200, PDGFRB, IL11, PHLDA3, HNRNPA0, SYT8, STXBP1, LAMC2, SACK1D, FTH1, CHRD, PHKG1, RANGAP1, IFI27, GATAD2B, CSTB, NFIL3, NFKBIA, GUCA1B, FANCG, HOXC4, SHISA8, CXCL3, METTL4, KLK12, VPS50, TCOF1, HSP90B1, MCM8, RET, IFT38, EFNA1, ADM5, CDC25B, KAT6A, BGN, DDX11, CTSS, SNAPC5, IER2, GFI1, CST3, TMEM63C, RAB33B, CFAP119, RCOR2, MUC2, KRT8, MAF, COL6A1, PSRC1, CCSAP, PFKFB3, FAM174C, PDE2A, RPP25, COLQ, PARPBP, ASCL2, DR1, MSH2, MCF2L, KREMEN1, PER1, ING2, LRP4, HMMR, NUP205, PSMB8, DTYMK, RHOB, KIF18B, CCL28, GLB1L2, FRYL, DZIP3, ZNF428, SCGN, CENPL, GCNA

Column: 12943_2025_2311_MOESM3_ESM.xlsx-Supplementary_Table_S3-Unnamed_6
Genes (1155): ST3GAL4, ZBED8L, SRGAP2, BIN2, BBS7, ZNF512, SELENOM, SLFN5, LIMD1, RNF24, ABL2, SMIM24, GZMK, CXCR4, MAD2L2, KSR1, ORAI3, ATOH1, ZBTB48, JMY, AKR1C4, COL9A3, TSPAN2, TM7SF2, LCK, TCTN1, TGFB1, FFAR4, AKIRIN1, PCOLCE2, F10, RAC2, PLPP3, HCK, NFATC2, CD3G, HAGHL, CTSC, SOCS1, PDE2A, RUNDC3A, CD109, CRTC1, IGFLR1, CFAP61, CSGALNACT2, INPP5B, CD52, LIMCH1, EPN3, TNF, FMNL1, ETV1, NPW, PRF1, CNIH2, ARID3A, IRAG2, CEP170, SLC35A5, CDC25B, SYNE3, MX2, CXCL2, KANSL1L, IL27RA, SEPTIN1, GADD45G, SLC25A4, ANKRD54, TMOD2, TUBB3, LGALS1, MYO1F, RTN2, HECW2, FOXA1, PDE4D, ASMTL, HOXA3, KLK6, DPP4, CADM4, ILDR1, BLTP3B, PLXNC1, NKD1, PDE3A, CCM2L, SP140L, KREMEN1, RAB37, CXCR6, CRELD2, MAP1B, HMCES, IPMK, CHD7, KDM5D, ZNF608, PCK1, HEPACAM2, TNRC6C, CREG1, SETD1A, HOPX, FES, ZSCAN9, SPDEF, CHN2, HLA-DQB1, CTSV, RGS2, NCKAP1L, VAMP2, ATP6V0E2, ZFHX3, HOXD8, RBM4B, CCDC92, IZUMO4, UCP2, IL1R2, CCNP, MAP2, MACROH2A2, FZD10, RFLNA, TTC6, H2BC21, RAB20, C1orf122, SOD3, PIK3CG, MUC6, REG4, SEPTIN3, PKIG, BEX3, MYO1B, NCF1, INPP4A, TOR3A, RASGRP1, CRIPTO, RSAD1, CALHM2, MYO15B, ADGRF5, ORAI2, SLC16A7, EPHB3, KRT40, PKN1, PHTF1, SMIM31, PNMA1, RAB15, RAP1GAP, STMN3, NCS1, GFRA3, DMAP1, ZC2HC1A, GLIPR1, LY6H, IFIH1, CERK, ZNF10, TPM2, TRMT9B, SCAMP5, SERPINF2, PPP3CB, CDKN2D, VSIR, KLK4, PCP4, CLIC5, BMX, WDR54, KPNA5, CNTNAP2, DPEP1, DPYSL3, PCLO, VAV1, ARHGDIB, CSK, LYPLAL1, GPX3, FBXO44, LRIG1, DNMT3A, ANLN, RPS4Y1, MSMB, GNLY, KRT2, CHGB, SHROOM2, AMBRA1, HLA-DMA, LEF1, GALNT8, TROAP, RNF166, RASA4, DEPDC7, TRIM5, SH3BGRL, FGFR4, TCF7, PDHB, BACE1, PCLAF, CCNB2, MATK, MYT1, MAP1LC3B2, PLEKHB1, STARD9, TGM3, C21orf58, SLC25A51, APOL4, CD37, GPC2, CACNA1H, SERPINA1, PPM1M, PTP4A3, FOXA3, CAMKK2, CHAT, BEST2, IQSEC1, PITPNM3, RNF144A, CXCR3, CCDC167, ACAP1, HPCAL1, TMEM255B, PDZRN3, SLC6A9, CEMIP, SAMD9L, CELF2, PDIA5, DTX3, RFX2, KLK1, RPS6KA2, TAF9B, GSE1, FOXP2, CAMTA2, DIXDC1, SYT7, PRC1, PLPPR2, WNT4, MS4A8, SLITRK6, SEPTIN5, PHC1, SEC24D, PFN2, FLT3LG, CHST12, KLK13, ANKS4B, SP140, RET, CCL5, THOC5, APLP1, ARX, ENTPD7, SLC36A4, LBH, COL27A1, PELI2, ZNF41, CLEC2D, STK10, MEX3B, KIZ, REP15, DYRK1B, RGL3, NAAA, SERPINA11, EMP1, SLC2A3, PARM1, CDKN1C, NHERF2, HCST, CD200, NAALADL1, VMA22, GPR137B, SGCB, CD7, ZCCHC12, ARRDC4, AP3B2, CA7, CORO2B, APOBEC4, JSRP1, TIMP3, PAQR4, BCAS3, HCCS, ZNF747, PPP1R18, MB, ATL1, MTSS1, SMOC1, GZMH, ISL1, CDCP1, PKP1, PPP1R9B, RBP4, IGSF9, CRYM, RAB26, KLRG1, ZNF627, SP110, USP11, C5AR1, CLEC2B, KLK11, RGS1, PYGL, HLA-DPA1, MYZAP, BTN3A2, OTULINL, IFT172, FKBP1B, IRF2BPL, DUSP2, MUC2, RTN4, SEMA5A, UNC5B, DACH1, TACSTD2, RAB27A, N4BP2L1, GFI1B, CDHR3, ZMIZ1, CAMK1D, DNAAF11, ING4, AP1M1, EYS, KCTD1, SDSL, PTGS1, LIME1, KDM8, CGRRF1, GANC, CENPN, GPHRA, PLXND1, TUBB2B, STING1, RGS3, ITGB2, CRYBA2, CORO1A, PMM1, CD8A, CLCA1, H2BC5, NCOR2, TMEM182, C8orf82, TMEM61, C2CD4B, FBXO32, CCDC149, PTCH1, GAB1, AK1, SLC7A11, NAIP, RASD1, IFI6, CTSW, PRR36, RUNX2, ABCA5, PAQR6, SOX2, TLR9, USP18, HAP1, RGL1, SUSD2, LAT2, MATN2, DDX60L, TSPYL2, EIF4E3, CENPF, PLAAT4, TLE4, CXXC4, OR51E1, PLSCR3, MAN1A1, CENPQ, STK17A, EGR3, QDPR, GNAI1, TRPM5, ST3GAL1, DBN1, SPON2, CPEB4, ALOX5AP, TOX, GIMAP1, RDH5, ARVCF, CARD8, GNG2, LSP1, SEMA7A, ZNF273, WDR25, MYEF2, LRRC56, ACADSB, CELF3, PRKCH, BORCS6, HOXA9, CRIP2, NCMAP, SLC4A8, HOXA10, PDE7A, PRNP, GDAP1, TREH, SNRNP27, PRUNE2, CAMK2D, H2AC6, PDZK1, VGF, NOP9, RAB3B, KRT80, FKBP7, HBEGF, PLEKHA4, ONECUT2, SLC39A13, CCNB1, TSC22D3, KDELR3, MBNL3, IL10RA, UCN3, ATP2A3, IFITM2, APOBEC1, FURIN, SH2D7, FYN, CHDH, CA8, ENPP4, ENTPD8, C1orf162, AOC1, MEX3A, NUCB2, CYP3A7, CALD1, TSPAN32, TMEM38A, HLA-G, SMARCA1, CCDC126, ARL15, SSBP2, CFAP92, BMP2K, MUC5AC, SASH3, ANKRD40CL, RASSF6, SPOCK2, TRIM3, CYFIP2, EGR1, TYMP, CAPN12, BLM, SEC11C, CD3D, APOBEC3G, CAPN3, PAM, SNRPN, TMEM200A, PRMT9, ZNF260, TAGLN3, ZNF680, TNFRSF12A, CHD6, TRIM36, IL13RA1, FCGBP, SLC7A2, ICAM2, GNA14, RHBDL1, MYL6B, COXFA4L2, CCDC14, PRKAR2B, EXOC6, TMEM65, PTBP2, FYB1, SMAP2, SOX4, IFITM1, FABP2, RUNX1T1, WDFY3, NCOA5, SLCO4A1, NXPH4, IHH, VSNL1, TMEM132A, ASCL2, PTK7, FRY, KIFBP, RCSD1, PPM1K, TPBG, MCUB, SMTN, AFAP1L2, ALDH1L1, SLC39A8, MSI2, VWA5B2, HIP1R, ACACB, AIG1, ENO2, MINDY3, NUAK2, SPIB, ANXA6, ABCB9, GIMAP5, PHF2, ELAPOR1, KDM4A, RASSF10, SLA, FAM110A, INTS9, SLC1A4, HES6, GOLT1A, SNX9, LHPP, OGDHL, KIF3A, PTPN18, KRABD5, PCBP4, CCL24, CALHM1, FERMT3, FFAR2, TMC8, SRRM3, SESN2, SPTSSB, ABHD13, TNNI1, SLAIN1, FTCDNL1, BTN3A3, ATP6V1B2, ZNF124, MBIP, PIGR, EVL, SYT13, SMOC2, CD53, ANXA1, DCAF15, HOXA11, MYLK, GCH1, KCTD12, RFX3, HTR3C, CPTP, BTN3A1, SELPLG, RORA, KLK12, SESN1, FZD3, QPCT, ZAP70, IL17RB, KREMEN2, SPN, GRK5, MCOLN3, EIF1B, RAB3A, ADIRF, LFNG, KCNH6, SH2D2A, HOXB2, CMTM8, KLK10, H4C8, PLEKHG7, EIF1AY, LMBR1L, SOX13, TEAD1, MAPK8IP1, STMN1, GPRC5C, GIMAP4, ZSCAN2, OBSCN, ESPL1, ALOX5, SRGN, LRRC61, TMX4, STX2, STOML1, SLC25A13, GADD45A, DYRK4, KIF21A, APOL1, IL7R, DUSP5, KCNN3, SHF, DDX60, MCRIP1, KSR2, SEC22C, SCG5, CD96, PRXL2A, NAV1, TLDC2, CBX8, HLA-DMB, ZNF710, FAM107B, PROX1, TUBA1A, CD99L2, STPG4, APOBEC3C, TATDN3, GMFG, KLRD1, TP53INP1, STX1A, ZNF322, NKG7, LNX1, TPST1, REV3L, CERKL, ZSCAN16, CD8B, KCNQ4, HLA-DRA, FMOD, EMP3, LTB, SLC29A4, SMYD3, STXBP1, CCDC24, ZNF358, MSN, HOXB9, FAAP100, VSTM2L, CCN3, TNFAIP3, HSPA4L, KITLG, ALOX12B, SLCO5A1, SPTLC3, AK9, IGFALS, LCP2, CRLF3, CNN3, NTN4, PTPN6, FRYL, ROBO1, NECTIN1, DLL1, FIG4, ALMS1, SBK1, GNAI2, NOL4, CD2, LAT, LIPG, ARNT2, CD48, TTC14, RASAL3, ITGB8, PROC, TNFRSF1B, SCGN, ATF3, TSPAN7, PLA2G6, CST7, PTPN7, CEP126, PSG4, CCDC28B, TMEM74B, HACD1, CD6, NUDT14, RAB30, ARAP2, ATP2B4, RNF43, ASRGL1, NEIL2, ARHGAP30, PRIMPOL, CPPED1, NREP, IVNS1ABP, MICAL1, SAXO5, USP28, ZNF264, PRCP, DLL4, ERLN, SYT5, SETMAR, RCBTB1, KLHDC7A, TAS1R1, SIDT2, HPCA, TAS1R3, PAPOLG, GALNT11, TP53INP2, TFCP2L1, SRGAP3, CHRNA7, KCNAB2, EEIG1, FAM177B, ST18, KLF12, GNA12, ELL2, IL37, ARHGAP4, DDX3Y, BCAM, NR3C2, NFATC3, KLF4, POU2AF2, OAT, WIPF1, ST6GALNAC1, PHF20L1, H2BC12, SLC6A20, HCLS1, SERTAD1, PHF21A, ERAP2, ZSWIM6, DENND2A, ZNF254, AZGP1, PAQR5, DRC8, DUSP14, PTGER2, JAG2, RUNX3, GAL3ST1, SLC4A10, GFOD2, ZNF821, AKNA, GPR153, SERGEF, ANO7, TMEM198, ZFP90, DEPP1, TLK2, HMGB3, LRRC42, PBXIP1, PTPRN2, PLAC8, POU2F3, HPGDS, PGAP1, PLCB4, CACNA2D1, GLCCI1, TCP11L1, UCHL1, RBM38, AK4, SCRN1, PIP4P2, SERP2, TAMALIN, GYPC, KCTD15, TUBG2, PRKCG, USP9Y, AQP3, SGSM1, FAM241B, RGS7, PIK3R4, PAK3, RCOR2, FSD1L, HES2, TAGAP, ANXA2R, SERPINF1, GBP1, NEUROG3, AIFM3, ARL4C, IKZF3, RFK, KCNH2, ETV7, EPHA4, TMEM191B, AP1S2, LHFPL6, CLDN2, ELFN2, ETS1, SLC2A10, CPLX1, KCNMB2, PADI2, CLRN3, RBP1, ABCA1, ZNF467, EMB, ORMDL1, SAAL1, GPER1, OAZ2, CACNA1C, SH3PXD2B, MCF2L, APH1B, RETNLB, NR4A1, SLC4A7, HMGCS2, HMX2, GZMA, CREB3L4, MAB21L4, LCP1, CPE, NPM2, RGMB, LAMA3, RIMKLB, LPIN1, CBX6, PLA2G2A, HSPBAP1, MTA3, TTLL7, GPR18, FAM3B, LYSMD2, GATA3, PAX8, GIMAP2, PTPRJ, KRABD2, HMX3, IMP4, PPARGC1B, CACNB2, ZNF117, HLA-DRB5, SLC22A23, SETBP1, IL2RG, TBC1D2, CFAP65, INSM1, ZNF761, GBP5, AACS, ABCC5, GIMAP7, CD3E, ARHGAP15, RFX6, LIMD2, CRACR2A, ESPN, GET1, GMPR, SAP30L, FXYD6, HLA-DPB1, ITLN1, TCEAL3, SULT1C3, MXRA7, GNB5, GNG13, FGGY, ID3, PGM3, UAP1, CBX2, DENND1C, SMAD9, PLXDC2, ZNF738, BLMH, TBC1D10C, RNF14, KLC2, SIT1, RIMBP2, SH2D6, HOXA13, CALHM3, LRRC26, KLHDC8B, CD247, PLCB2, ARL13B, LRRC49, EXOC2, DSG3, GCNT3, BCL11B, TRIM22, MAGED1, CEACAM1, TSPYL4, IL16, HMOX1, PSTPIP2, MAP2K6, SUPT3H, PLA2G4A, IL2RB, ENPP2, TBC1D2B, ATP6V0D1, BAIAP3, SYP, ACSL4, MFAP2, EID1, HOXA7, TRIB2, NMU, RGS14, SPINK4, CYTIP, MKI67, CADPS, TTC32, KLHL32, PSD2, KCNMA1, PRSS23, CDHR1, TPX2, TNFAIP8, TM9SF1, GPSM3, NCALD, MEGF9, YPEL3, NEURL1, CYRIA, AJUBA, IKZF1, ZNF618, CETN3, RASL11A, FXYD2, TPD52L1, MUC5B, FOSB, SAXO2, HTR3E, SLCO3A1, DUSP1, LRWD1, KLHDC10, ANXA13, SENP7, DEFB1, TSGA10, EPOR, LARGE2, KCNH8, RASGRP2, HOXD1, FAAH2, DZIP3, CREG2, ITGAL, GZMM, MAPRE3, FAM167A, SKAP2, CD69, LGR5, SCGB2A1, PLCG2, BAHCC1, RGS13, CD14, CHIC1, GSTA4, PAX4, CACNA1A, LMCD1, TTR, CHRM3, HOXA1, SCG2, ELAVL4, ANKRD37, TPST2, GINS2, IFT81, RHOU, ARHGEF2, TLCD5, CLSTN3, GPBAR1, B4GALNT4, UBE2L6, SCML4, GKAP1, MELTF, ITPR2, ITPRID1, PLK2, ITM2A, KLRB1, DNAJC12, GLS, MOB3A, PTPRC, S100A4, BCL7A, AVIL, CCL4, CTHRC1, SDC3, IFT27, SBSPON, BCL9, TRAF3IP3, WHRN, ACVR2B, SLC18A1, COL16A1, INPP5J, ANKRD44, CTXN1, FAXDC2, CDC20, ERGIC1, SMOX, ABLIM3, SLC60A1, LAPTM5, PAPSS2, REG1A, PCSK1, DKK3, TRAM2, FMNL2, HYCC2, ZNF286A, SPINK1, UBE2C, FAM217B, PIR, ISYNA1, BMF
